Paper: PMC11265992
Source: Rummagene, which extracts columns of genes from supplementary tables. Genes are given as human symbols even where the study used another organism, and not in the table's order.

Column: JCMM-28-e18559.nxml-TABLE_1-Probe; JCMM-28-e18559.nxml-TABLE_1-Gene
Genes (15): REV1, ARL14EP, C4A, SPATC1, MANEA, ITIH2, ORM2, MIB2, C4B, SLC35E2B, LGALS9, PSPH, ABCC1, SIGLEC7, ORM1

Column: JCMM-28-e18559-s001.xlsx-LGALS9_target-Gene
Genes (67): IL2RG, NOD2, CTSS, FCRL4, CXCL3, TAS2R43, KRT38, BTNL8, VIPR2, C1orf56, CDX1, RIPK3, ZC3H12A, RAC2, SPPL3, SORT1, EPSTI1, GPA33, MYOT, MYB, S100A9, IL17C, PTPN22, PLAC8, FCAR, NEUROG3, ADAMTS14, MST1R, CASP5, GMIP, LGALS9B, ADAMDEC1, VPS37D, TMEM190, BIK, DEF6, ANKRD22, TRIM4, CD300A, SEL1L3, PPP2R1A, ADAM8, ANO9, LY75, LGALS9C, ADCY7, URGCP, CLSPN, FCHO1, CARD16, PYCARD, SLC28A3, CCDC88B, SPEF1, DUSP15, IRF8, HSH2D, UNK, CCR1, CAPN8, CCR8, RETN, ARRDC5, NCF4, AIM2, GNA15, KIF21B
